Source: Rummagene, which extracts columns of genes from supplementary tables. Genes are given as human symbols even where the study used another organism, and not in the table's order.

Genes (9): KIFAP3 FGA PCDH17 SMYD5 FGG FGB PTPRZ1 ALB A2M
Column: pr5c00096_si_002.xlsx-Table_S2-Unnamed_7

Paper: PMC11976851
